Paper: PMC7858122
Gene lists read by software from the paper's tables and supplementary files (Rummagene). Names were converted to human gene symbols, whatever the organism studied; row order is not kept.

Column: MOL2-15-381-s006.xlsx-Table_S5-Unnamed_1
Caption: for a number of prespecified antitumor drugs are listed in Tables 1, Tables S3, **S5**  Table S5. Significant correlations of expression of the kinase genes EGFR, KDR, FLT3, FLT4, KIT, SRC, PDGFRA, PDGFRB, NTRK1, and NTRK2 with median log(GI50) values of natural products satisfying FDR adjusted P < 0.05  Click here for additional data file
Genes (8): EGFR, KDR, NTRK2, FLT3, FGFR3, PDGFRA, FGFR1, FGFR4

Column: MOL2-15-381-s007.xlsx-Table_S6-Unnamed_1
Caption: number of prespecified antitumor drugs are listed in Tables 1, Tables S3, S5, and **S6**  Table S6. Significant correlations of expression of the ABC family transporter genes with median log(GI50) values of natural products satisfying FDR adjusted P < 0.05  Click here for additional data file
Genes (16): ABCA6, ABCF2, ABCA12, ABCB5, ABCC1, ABCC3, ABCB7, ABCA3, ABCA5, ABCD2, ABCC4, ABCG4, ABCB1, ABCD3, ABCC2, ABCD1
